Paper: PMC10274531
Gene lists read by software from the paper's tables and supplementary files (Rummagene). Names were converted to human gene symbols, whatever the organism studied; row order is not kept.

Column: KTMP_10_2109932.pdf-3-CTSZ
Genes (14): DDIT4 KLF10 CEP350 THBS1 RHOB PPP1R15A HBEGF CD83 FOSB IER3 PMAIP1 CXCL8 MEGF9 DUSP1

Column: KTMP_10_2109932.nxml--Gene_symbol
Caption: several “immediate early genes” marking cellular signal transduction, and multiple inflammatory response genes [123]. (**Table 3**)  Gene transcripts induced by sleep deprivation, as modified from [123]TNFAIP3IL1BPPP1R15ACTSZCAP350IGHA2 /// MGC27165CD83PMAIP1THBS1CCL3 /// CCL3L1 /// MGC12815KLF10IER3IL8DDIT4RHOBFOSBEGFL5HBEGFDUSP1PER1
Genes (18): DDIT4 CTSZ TNFAIP3 CD83 DUSP1 RHOB PER1 IL1B PMAIP1 IER3 CXCL8 KLF10 MEGF9 THBS1 CEP350 FOSB PPP1R15A HBEGF
